Paper: PMC10825209
Gene lists read by software from the paper's tables and supplementary files (Rummagene). Names were converted to human gene symbols, whatever the organism studied; row order is not kept.

Column: 41598_2024_Article_52415.nxml-Table_2-Gene; 41598_2024_Article_52415.nxml-Table_4-BestKeeper_SD; 41598_2024_Article_52415.nxml-Table_4-Normfinder_Stability_value; 41598_2024_Article_52415.nxml-Table_4-geNorm_M_value; 41598_2024_Article_52415.nxml-Table_4-RefFinder_Geomean; and 4 more
Genes (10): B2M, TBP, ACTB, RPL13, RPS18, HPRT1, HMBS, VMA12, GAPDH, YWHAZ

Column: 41598_2024_Article_52415.nxml-Table_4-CT_SD
Genes (9): B2M, VMA12, ACTB, TBP, HMBS, HPRT1, RPL13, YWHAZ, GAPDH
